Paper: PMC3494746
Gene lists read by software from the paper's tables and supplementary files (Rummagene). Names were converted to human gene symbols, whatever the organism studied; row order is not kept.

Column: v1.xml-Table_2-Gene_Symbol_1
Genes (28): ABRAXAS1, CCBE1, CD83, CLC, CMKLR2, CXCL8, DEFA1, DEFA1B, DEFA3, DUSP19, FKBP14, FOSB, G0S2, HBA1, HBA2, HBG2, HDC, JUN, KLF4, MS4A3, PGGHG, RBM14, SGK1, SLC25A37, TCN1, TMEM17, USP49, ZNF14
